Paper: PMC11430868
Gene lists read by software from the paper's tables and supplementary files (Rummagene). Names were converted to human gene symbols, whatever the organism studied; row order is not kept.

Column: genes-15-01143.nxml-Table_1-Name
Genes (12): CXCL10 DHX58 FAM13A GTF3A IFIH1 IRF7 ISG15 LPL RIGI SREBF1 TRIM25 UXT
